Paper: PMC9796061 (part 2 of 4)
Source: Rummagene, which extracts columns of genes from supplementary tables. Genes are given as human symbols even where the study used another organism, and not in the table's order.

Column: JLB-112-969-s005.xlsx-Supplemental_Table_3A-CLUSTER_5
Caption: up‐regulated DEGs in nonmyeloid clusters 7 and 9 compared with the other clusters. Table **S3**  Supplementary Table S3  Click here for additional data file
Genes (2395): AATF, ABCA1, ABCA8, ABCB1, ABCC1, ABCC3, ABCG1, ABHD12B, ABHD14B, ABHD17B, ABHD17C, ABL2, ABLIM1, ACACB, ACAT1, ACKR3, ACOD1, ACOT13, ACOT2, ACOT7, ACP5, ACP6, ACRBP, ACSS2, ACTA1, ACTG2, ACTL6A, ACTR10, ACTR6, ACVR2A, ACVRL1, ADA, ADAM12, ADAM8, ADAMDEC1, ADAMTS13, ADAMTSL4, ADAT2, ADCY5, ADGRB3, ADGRE2, ADGRE3, ADGRE5, ADGRL2, ADGRV1, ADI1, ADORA2A, ADORA2B, ADORA3, ADRA1D, AFAP1L1, AFAP1L2, AGA, AGFG1, AGO2, AGRN, AGT, AGTRAP, AHI1, AHNAK, AHSA1, AIMP1, AIMP2, AIRE, AK3, AK4, AK6, AKAP13, AKR1B1, AKR7A2, ALDH1A1, ALDH1B1, ALDH2, ALDH4A1, ALDH5A1, ALDH7A1, ALDH9A1, ALDOC, ALG12, ALG2, ALG5, ALKBH3, ALKBH7, ALOX15B, ALOX5AP, ALYREF, AMACR, AMD1, AMIGO3, AMPD2, AMPD3, ANAPC16, ANAPC2, ANKDD1A, ANKRD11, ANKRD22, ANKRD28, ANKRD33B, ANKRD36C, ANKRD46, ANKRD9, ANPEP, ANXA5, ANXA7, AP1S1, AP1S2, AP2M1, AP3D1, AP4S1, AP5Z1, APBB3, APEX1, APH1A, APH1B, APOBEC3A, APOBEC3H, APOC1, APOC4, APOD, APOL2, APOL6, APOO, APPL1, AQP1, AQP3, AR, ARAP1, AREG, ARHGAP10, ARHGAP21, ARHGAP26, ARHGDIB, ARHGEF11, ARHGEF19, ARHGEF33, ARID5A, ARID5B, ARIH1, ARL1, ARL3, ARL4C, ARL4D, ARL5B, ARL6IP5, ARMC1, ARMC10, ARMC12, ARMC2, ARPC1A, ARPC2, ARPC3, ARPIN, ARRDC4, ARSJ, ARV1, ARVCF, ASAH1, ASAP1, ASB8, ASCL4, ASF1A, ASGR1, ASS1, ASTL, ASXL1, ATF3, ATMIN, ATN1, ATP10A, ATP13A1, ATP13A3, ATP5F1A, ATP5MC1, ATP5MC2, ATP5MC3, ATP5MG, ATP5PO, ATP6AP2, ATP6V0E1, ATP6V1A, ATPAF1, ATRAID, ATXN1, ATXN10, ATXN7, AVIL, AZU1, B3GAT3, B3GNT8, BAALC, BANF1, BAZ2A, BBOF1, BBS5, BCAM, BCAP31, BCAS4, BCAT1, BCAT2, BCKDHB, BCL2A1, BCL2L11, BCL2L14, BCL2L15, BCL3, BCL6, BCL7B, BCS1L, BDH1, BFSP2, BHLHE40, BICD1, BICDL1, BICRA, BIK, BIN1, BIRC3, BIRC7, BLK, BLMH, BLOC1S5, BLOC1S6, BMI1, BMP2, BNIP3, BOD1L1, BOLA1, BORCS6, BPIFC, BRCA1, BRCC3, BRD1, BRD2, BRD7, BRF2, BRK1, BST1, BTD, BTF3, BTF3L4, BTG1, BTG2, BTLA, BTN3A1, BUB1B, BUB3, C1GALT1C1, C1QBP, C1QL3, C1QTNF3, C1QTNF5, C1QTNF6, C1S, C3, C5AR2, C9, CACNA1B, CACNA1G, CACNB2, CACYBP, CADPS2, CALB2, CALHM2, CALU, CALY, CAMK2A, CAMK4, CAMKK1, CAP1, CAPN11, CAPN3, CAPZA2, CARMIL2, CARMIL3, CASP6, CASS4, CASTOR1, CAV1, CAVIN1, CBARP, CBR3, CBX4, CCDC117, CCDC127, CCDC136, CCDC141, CCDC152, CCDC154, CCDC171, CCDC3, CCDC34, CCDC51, CCDC61, CCDC71, CCDC71L, CCDC80, CCDC88B, CCDC90B, CCK, CCL13, CCL15, CCL2, CCL20, CCL24, CCL5, CCN2, CCNDBP1, CCNG1, CCNH, CCNI, CCNL1, CCNYL1, CCR10, CCSER1, CCT3, CCT4, CCT5, CCT6A, CCT7, CCT8, CD101, CD109, CD14, CD160, CD177, CD19, CD1A, CD244, CD274, CD28, CD300C, CD302, CD34, CD36, CD37, CD3D, CD3E, CD3G, CD44, CD48, CD53, CD59, CD5L, CD70, CD79A, CD79B, CD80, CD81, CD83, CD99, CDC123, CDC16, CDC34, CDC42, CDC42BPB, CDC42EP5, CDC45, CDCP1, CDIPT, CDK4, CDKN1A, CDKN2C, CDKN2D, CDO1, CDR2L, CDV3, CDYL, CEACAM1, CEBPB, CEBPD, CEBPZOS, CEMIP2, CENPH, CENPK, CENPL, CENPP, CENPQ, CEP44, CEPT1, CERS5, CERS6, CFAP36, CFAP70, CFH, CFI, CGNL1, CGRRF1, CH25H, CHAF1A, CHCHD4, CHCHD5, CHCHD6, CHD1L, CHD2, CHD3, CHKA, CHMP1B, CHMP3, CHPF, CHRNA10, CHRNA9, CHRNB1, CHRNE, CHST11, CHST12, CHST2, CHURC1, CIAO2A, CIAPIN1, CIDEC, CIITA, CIMAP1B, CITED2, CITED4, CKB, CLDN23, CLDN4, CLEC17A, CLEC4D, CLEC5A, CLEC9A, CLIC2, CLIC4, CLN5, CLNS1A, CLP1, CLTA, CLU, CLUH, CLYBL, CMAS, CMBL, CMC4, CMPK1, CMPK2, CMTM1, CMTM3, CMTM7, CMTR2, CNBP, CNDP2, CNN3, CNPY2, CNR2, CNRIP1, COBLL1, COCH, COL15A1, COL26A1, COL5A2, COLEC12, COLGALT1, COMMD2, COMMD8, COPRS, COPS3, COPS4, COPS5, COPZ1, COQ10B, COQ2, COQ5, COQ9, CORO2A, COX11, COX14, COX16, COX4I1, COX5A, COX7A2L, CP, CPE, CPED1, CPM, CPNE3, CPQ, CPVL, CR1, CRADD, CRAT, CRBN, CREBL2, CREG1, CREM, CRIM1, CRIPT, CRLF2, CSF1, CSF1R, CSF3R, CSGALNACT2, CSKMT, CSNK1G2, CSNK2A2, CSRNP1, CST3, CSTF2, CTBP1, CTBS, CTDP1, CTNND2, CTSF, CTSH, CTSK, CTSO, CTSS, CTSZ, CTTN, CTU1, CTU2, CUL3, CUL4B, CUTA, CUTC, CX3CR1, CXCL1, CXCL11, CXCL12, CXCL14, CXCL3, CXCL8, CXCL9, CXCR2, CYB5D2, CYB5R1, CYLD, CYP1B1, CYP27A1, CYP39A1, CYP3A5, CYREN, CYSLTR1, CYSTM1, CYYR1, DAPK2, DBF4, DBN1, DBNDD2, DCAF12, DCAKD, DCANP1, DCPH1, DCSTAMP, DCTN2, DCTPP1, DCUN1D2, DCUN1D5, DDOST, DDT, DDX11, DDX20, DDX3X, DDX3Y, DDX60, DDX60L, DECR1, DEFB1, DELE1, DENND2D, DENND4A, DENND4B, DENND5A, DENND5B, DENND6B, DEPP1, DERL3, DET1, DGAT1, DHRS3, DHRS4, DHRS7, DHRS9, DHRSX, DHX32, DHX37, DHX58, DIMT1, DIPK1A, DKK3, DMAC1, DMC1, DMXL2, DNAAF4, DNAJB1, DNAJC19, DNAJC5, DNAJC9, DNASE1L3, DNASE2B, DNM1, DNPH1, DNTTIP2, DOCK1, DOCK5, DOCK9, DOK1, DOK4, DOK5, DOK6, DOT1L, DPH5, DPM2, DPM3, DPP6, DPYSL5, DRAM2, DRD1, DSC2, DSCC1, DTD1, DTNB, DTWD2, DTYMK, DUS1L, DUSP10, DUSP12, DUSP2, DUSP4, DUSP5, DUSP8, DYNC1LI1, DYRK3, DYSF, DZIP1, DZIP1L, EAF1, EBF1, ECHDC1, EDARADD, EDNRB, EEF1A1, EEF1B2, EEF1G, EEF2, EEFSEC, EEIG2, EFEMP1, EFHC2, EFHD1, EGFLAM, EGLN3, EGR1, EGR2, EHBP1L1, EI24, EID3, EIF1AY, EIF2AK2, EIF2D, EIF2S1, EIF3E, EIF3F, EIF3H, EIF3K, EIF3L, EIF3M, EIF4B, EIF4E2, EIF4E3, EIF4G1, ELL2, ELOF1, EMB, EMC3, EMC7, EMD, EMG1, EMILIN2, EMP1, ENAH, ENOPH1, EP300, EPB41L4A, EPDR1, EPHA4, EPHB6, EPOR, EPSTI1, ERC1, EREG, ERG28, ERGIC1, ERGIC3, ERLEC1, ERMAP, ERMP1, ERO1A, ERP29, ERP44, ERV3-1, ERVMER34-1, ESD, ESYT2, ETF1, ETS1, ETS2, ETV2, ETV3, ETV6, ETV7, EVC2, EVI2B, EWSR1, EXO1, EXOC3L1, EXOSC6, EXOSC7, EXT1, EXT2, EXTL2, EYA2, EZH2, EZR, F2, F3, F5, FAABTP, FADD, FAIM, FAM107B, FAM111B, FAM149B1, FAM167B, FAM174A, FAM193B, FAM204A, FAM20C, FAM219A, FAM43B, FAM50B, FAM81A, FAM89A, FANCB, FARSA, FASN, FASTKD3, FBL, FBLN2, FBP1, FBRS, FBRSL1, FBXL16, FBXL6, FBXO27, FBXO34, FBXO46, FBXO8, FCER1A, FCGR1A, FCGR2A, FCGR2B, FCMR, FCRL1, FCRL2, FCRL5, FCRLA, FCSK, FDPS, FERMT2, FEZ2, FGD6, FGF9, FGFR1OP2, FGR, FHL1, FIGNL1, FILIP1L, FKBP1A, FKBP4, FLNA, FLOT2, FLRT1, FLRT2, FLVCR2, FMNL1, FMO4, FMOD, FN3K, FNDC3B, FNDC4, FNIP2, FNTA, FOLR2, FOSB, FOSL1, FOSL2, FOXK1, FOXK2, FOXO1, FSCN1, FTL, FUCA1, FUNDC1, FUT7, FXR1, G0S2, GABARAP, GABARAPL2, GABPB1, GABRG3, GAD1, GADD45A, GALM, GALNT3, GAPT, GARIN4, GATAD2A, GATM, GBP3, GCH1, GCNT1, GCSAM, GDE1, GDF15, GDI2, GDPD1, GEM, GEMIN2, GFAP, GFER, GFRA3, GGH, GGPS1, GHITM, GIMAP1, GINM1, GIPC2, GJB2, GK, GKAP1, GLB1, GLI4, GLIPR1, GLO1, GLS, GLT8D1, GMPS, GNA11, GNA13, GNAI3, GNAZ, GNG11, GNG12, GNG2, GNGT2, GNPAT, GNPDA1, GNPNAT1, GOLPH3L, GPAT3, GPC6, GPCPD1, GPD1L, GPN1, GPNMB, GPR12, GPR146, GPR157, GPR180, GPR34, GPR35, GPR39, GPR68, GPR84, GPRIN3, GPSM1, GPSM3, GRID2, GRIK5, GRIPAP1, GRK2, GRK3, GRN, GSDME, GSG1, GSTA3, GSTK1, GSTM4, GSTM5, GSTO1, GTF2A2, GTF2H3, GTPBP1, GTPBP8, GTSF1, GUCY1A1, GUCY1B1, GULP1, GYG1, GYPC, GZF1, GZMK, GZMM, HACD2, HACD3, HACD4, HADHA, HADHB, HAMP, HBEGF, HBQ1, HDAC11, HDDC2, HDHD2, HDHD3, HEBP1, HELZ2, HERC5, HERC6, HES1, HES4, HEXA, HEXB, HEXD, HEXIM1, HHIPL2, HIC1, HIC2, HIF1A, HIGD1B, HIKESHI, HINT1, HINT3, HIP1, HIP1R, HIVEP1, HIVEP2, HK3, HLA-A, HLA-DMA, HLA-DPA1, HLA-DPB1, HLA-DRB5, HLA-E, HLX, HMOX1, HNMT, HNRNPA1, HNRNPF, HNRNPU, HOXA7, HOXA9, HOXB5, HOXC5, HPDL, HPGDS, HRH4, HRK, HS2ST1, HSBP1L1, HSD17B11, HSD17B12, HSD17B14, HSF4, HSP90AA1, HSP90AB1, HSP90B1, HSPA1A, HSPA6, HSPA8, HSPB1, HSPD1, HSPE1, HTATIP2, HTR1F, HTR2C, IAH1, ICAM1, ICAM2, ICAM4, ICAM5, ICMT, ID2, ID4, IDH2, IDO1, IDUA, IER3, IER5, IER5L, IFFO1, IFFO2, IFI27, IFI44, IFI44L, IFI6, IFIT1, IFIT2, IFIT3, IFIT5, IFNGR2, IFNLR1, IFRD1, IFT20, IFT22, IFT27, IFT38, IFT52, IGBP1, IGF1, IGF2, IGF2BP3, IGF2R, IGFBP4, IGFBP6, IGFBPL1, IGSF10, IGSF6, IGSF8, IKBIP, IKBKG, IKZF3, IL10, IL15RA, IL17RC, IL1A, IL1B, IL1R1, IL1R2, IL1RN, IL27RA, IL2RA, IL36R, IMMP1L, IMP3, INAFM2, ING4, INIP, INKA1, INSIG1, IPCEF1, IQCK, IQSEC3, IRAK2, IRF1, IRF2, IRF7, IRF9, ISG15, ISG20, ITGA8, ITGAE, ITGAV, ITGB1, ITGB1BP1, ITM2B, ITM2C, ITPR1, ITPRIPL1, IZUMO4, JADE1, JAGN1, JAKMIP3, JAM2, JARID2, JCHAIN, JDP2, JKAMP, JMJD1C, JMJD8, JPH1, JPT2, JTB, JUND, KANK1, KAT8, KATNBL1, KBTBD11, KBTBD2, KBTBD4, KCNAB1, KCNAB2, KCNC4, KCNE4, KCNG1, KCNJ1, KCNMA1, KCNN2, KCNQ1, KDELR1, KDELR3, KDM2A, KDM6B, KDSR, KEAP1, KHDRBS3, KHSRP, KIAA0040, KIF1B, KIFAP3, KIFC1, KIT, KL, KLF10, KLF11, KLF13, KLF2, KLF4, KLF5, KLHDC8B, KLHL13, KLHL14, KLHL31, KLRB1, KLRF1, KMO, KMT2B, KMT5A, KRABD4, KRT18, KRTCAP2, KYAT1, L3HYPDH, LACC1, LACTB2, LAD1, LAG3, LAGE3, LAMA2, LAMB1, LAMB2, LAMB4, LAMP3, LAMTOR1, LAMTOR4, LAMTOR5, LAPTM4A, LARGE1, LAT2, LBHD1, LBR, LCA5L, LCK, LCLAT1, LCN2, LDHB, LEF1, LENG8, LEPROT, LETMD1, LFNG, LGALS3BP, LGMN, LHPP, LIAS, LIF, LIG1, LILRA1, LILRA3, LILRA5, LILRB1, LILRB4, LIMS2, LIN52, LIN9, LINGO1, LINS1, LIPA, LIPT1, LMAN2L, LMNA, LMOD1, LNPK, LONRF1, LONRF3, LPAR2, LPXN, LRMDA, LRP10, LRRC28, LRRC3, LRRC32, LRRC42, LRRC4B, LRRC61, LRRC70, LRRC8B, LRRN2, LRRN3, LSM1, LSM10, LSM6, LSMEM1, LSR, LTB, LXN, LYN, LYPD5, LYVE1, LZTR1, LZTS2, MAF, MAFA, MAFF, MAFG, MAG, MAGEF1, MAGEH1, MAGI3, MAMDC4, MAML2, MAN2C1, MANBAL, MAP1LC3A, MAP2K2, MAP3K7CL, MAP3K8, MAP4K4, MAP7D1, MAP7D3, MAPK12, MAPK6, MAPK8IP3, MAPKAPK2, MBD2, MBLAC2, MCAT, MCEMP1, MCL1, MCM10, MCM2, MCTP1, MCTP2, MCUR1, MDFI, MED12L, MED13, MED15, MED31, MED4, MED7, MED9, MEF2D, MEFV, MEIG1, MEIKIN, MEIOB, MEIS3, MESD, METRNL, METTL18, METTL23, METTL5, METTL9, MFSD2A, MGAT1, MGME1, MGMT, MICU1, MIDN, MIEN1, MIF4GD, MIMS2, MINK1, MLKL, MLPH, MLXIP, MMADHC, MMEL1, MMP12, MMP19, MMP2, MN1, MNMIP1, MNT, MOCOS, MOGS, MORF4L1, MORN2, MOV10, MOV10L1, MPC2, MPG, MPLKIP, MPST, MPV17, MREG, MROH1, MRRF, MS4A1, MS4A4A, MS4A7, MSANTD3, MSC, MSRB2, MT1A, MT1M, MT1X, MT2A, MT3, MTA1, MTERF2, MTFR1, MTFR1L, MTHFS, MTPN, MTRF1, MUSTN1, MX1, MX2, MYADM, MYH10, MYH14, MYL12A, MYNN, MYO1G, MYO9B, MYOM1, MYRFL, MZB1, MZT1, N4BP1, N4BP3, NAA20, NAA38, NACA, NAE1, NAGA, NAIP, NANOS3, NAP1L3, NAXE, NBN, NCAPH, NCBP1, NCK2, NCR1, NCR3LG1, NDE1, NDEL1, NDFIP1, NDRG2, NDRG3, NDUFA1, NDUFA8, NDUFAB1, NDUFAF2, NDUFAF4, NDUFAF6, NDUFB10, NDUFB5, NDUFB9, NDUFS2, NDUFS3, NDUFS4, NDUFV2, NECAP1, NECAP2, NEDD4L, NEDD8, NEDD9, NEIL2, NEIL3, NEK4, NEK6, NELL2, NENF, NEURL3, NFIL3, NFKB1, NFKBIA, NFKBIB, NFKBIE, NFKBIZ, NFRKB, NINJ2, NIPA1, NIPSNAP2, NISCH, NLRC3, NLRC5, NLRP1, NLRP12, NLRP3, NMB, NME2, NMNAT3, NMT1, NMT2, NNT, NOA1, NOCT, NOD2, NOP10, NOTCH1, NPC2, NPM1, NR2C2AP, NR4A1, NR4A2, NR4A3, NRARP, NRG1, NRG2, NRIP2, NRM, NRN1, NSA2, NSL1, NSMAF, NT5C3B, NT5DC1, NTNG2, NTPCR, NUDCD1, NUDCD2, NUDT6, NUDT7, NUDT9, NUFIP1, NUP35, NUP62, OAS1, OAS2, OAS3, OASL, OBSL1, ODC1, OGFOD1, OGN, OLFML2B, OLFML3, OLR1, ORAI2, ORAI3, OSBPL11, OSBPL5, OSGIN1, OSGIN2, OSM, OSTC, OTUD1, OTUD7A, OTULINL, OXSR1, P2RX5, P2RY1, P2RY11, P2RY12, P2RY13, P2RY2, P2RY6, P2RY8, P4HA1, PA2G4, PAGR1, PAK3, PALM, PANX1, PAPLN, PAPSS2, PAQR6, PARP10, PARP14, PARP16, PARP4, PARP9, PATL1, PATL2, PAX5, PCDH12, PCDH7, PCED1B, PCGF1, PCLAF, PCMT1, PCP4, PCYOX1, PDCD10, PDCD2L, PDCD4, PDCL3, PDE2A, PDE3A, PDE4A, PDE4B, PDE9A, PDIA3, PDIA6, PDIK1L, PDK2, PDLIM1, PDRG1, PEAR1, PEBP1, PECR, PEF1, PELI1, PEPD, PER1, PER2, PEX13, PFAS, PFDN5, PFKFB3, PFKP, PGBD4, PGLYRP1, PGM1, PGP, PGRMC1, PHACTR1, PHACTR2, PHETA1, PHEX, PHGDH, PHIP, PHLDA1, PHLDA2, PHOSPHO2, PHRF1, PI4K2A, PIEZO1, PIGB, PIGF, PIGK, PIGT, PIK3IP1, PIM3, PIMREG, PINK1, PIP4K2A, PIP4P2, PIP5K1B, PITHD1, PITPNA, PITPNM2, PKIG, PLA2G15, PLA2G2C, PLA2G2D, PLA2G2F, PLA2G4B, PLAAT1, PLAAT3, PLAAT4, PLAC8, PLBD1, PLCB2, PLD3, PLEC, PLEK2, PLEKHF2, PLEKHG1, PLEKHG2, PLEKHG7, PLEKHM2, PLEKHN1, PLEKHO1, PLIN3, PLK3, PLOD2, PLP2, PLSCR1, PLXDC1, PLXNB2, PMAIP1, PMEL, PMEPA1, PML, PMS1, PMVK, PNOC, PNPLA4, POGLUT1, POLE2, POLR1C, POLR1E, POLR2C, POLR2I, POLR3F, POMK, POP5, POP7, POPDC3, POU6F1, PPA2, PPCDC, PPCS, PPFIA2, PPID, PPIL3, PPM1N, PPP1CA, PPP1CC, PPP1R10, PPP1R15A, PPP1R15B, PPP1R18, PPP1R7, PPP1R9B, PPP6C, PPRC1, PPT1, PRADC1, PRAM1, PRCP, PRDM1, PRDM15, PRDM8, PRDX4, PREX1, PRKAB1, PRKAB2, PRKCD, PRKCE, PRKRA, PRKX, PRLH, PRLR, PRMT3, PRMT9, PRNP, PROC, PROS1, PRPF18, PRPS2, PRPSAP2, PRR22, PRR35, PRR5, PRR7, PRRC2A, PRRG1, PRRT3, PRSS16, PRSS8, PRXL2A, PSKH2, PSMA4, PSMB5, PSMC1, PSMD9, PSME2, PSMG2, PSTK, PTAFR, PTER, PTGDR2, PTGDS, PTGER2, PTGER3, PTGES, PTGES3, PTGFRN, PTGS2, PTK2B, PTOV1, PTP4A2, PTPN23, PTPRA, PTPRCAP, PTPRJ, PTPRK, PTPRS, PTPRT, PTRHD1, PTS, PTTG1IP, PTX3, PURB, PVR, PVRIG, PXMP4, PYGB, PYGL, QDPR, QKI, QPCT, QRSL1, R3HCC1, RAB12, RAB13, RAB14, RAB15, RAB32, RAB39A, RAB3A, RAB42, RAB4A, RAB7B, RABAC1, RACK1, RAD1, RAD51, RAE1, RALGAPB, RALGDS, RALGPS2, RAMP1, RANBP9, RAP1A, RAP2B, RAPGEF1, RAPGEF2, RAPGEF4, RARA, RASA4B, RASGEF1B, RASGRF2, RASSF4, RBFA, RBFOX2, RBKS, RBM38, RBMS3, RBMX2, RCAN1, RCL1, RCSD1, REC8, RECK, RECQL4, REELD1, REEP3, REEP5, REL, RELB, RELT, RETN, RETREG1, REXO2, RFTN1, RGCC, RGS1, RGS10, RGS22, RGSL1, RHEX, RHOA, RHOC, RHOF, RHOQ, RHOU, RHPN1, RIDA, RIGI, RILPL2, RIN1, RINL, RIOK2, RIPK2, RIPK4, RIPOR1, RNASE3, RNASEL, RNASET2, RND3, RNF13, RNF152, RNF167, RNF169, RNF19B, RNF2, RNF213, RNF41, RNF5, RNFT1, RNPEPL1, ROBO3, RP9, RPP25L, RPP38, RPP40, RPS6KA1, RPS6KA2, RPUSD3, RRAD, RRAGC, RRAS2, RSL1D1, RSL24D1, RSPH6A, RTF2, RTN4RL2, RUNX1, RUNX3, RUVBL1, RXRA, S100A1, S100A13, S100A16, S100A2, S100A9, S100B, S100P, S1PR4, SAMD13, SAMD4A, SAMD9L, SAMM50, SAR1B, SASH1, SAT2, SAV1, SAYSD1, SBNO2, SC5D, SCAMP1, SCCPDH, SCIMP, SCLY, SCPEP1, SCRN1, SCT, SDC3, SDHB, SDS, SEC11A, SEC22C, SEC24B, SECTM1, SELENOF, SELENOP, SELENOW, SELL, SELPLG, SEMA3C, SEMA4C, SEMA4D, SEMA6B, SENP8, SEPTIN1, SERINC1, SERPINB10, SERPINB6, SERPINB9, SERPING1, SESN2, SFPQ, SFRP1, SFRP4, SFT2D1, SFXN2, SFXN4, SGIP1, SGK1, SGMS2, SGO2, SGPL1, SGSM2, SH2B2, SH3TC1, SHB, SHMT1, SHROOM1, SIAH2, SIGLEC1, SIGLEC6, SIGMAR1, SIK1, SIK3, SIN3B, SIPA1L1, SIT1, SIVA1, SKAP1, SKAP2, SLAMF1, SLAMF8, SLAMF9, SLC11A2, SLC15A3, SLC16A10, SLC16A6, SLC17A3, SLC18B1, SLC19A2, SLC1A1, SLC22A2, SLC22A4, SLC24A2, SLC25A11, SLC25A25, SLC25A28, SLC25A36, SLC25A37, SLC25A42, SLC25A43, SLC25A52, SLC25A53, SLC29A3, SLC29A4, SLC2A1, SLC2A3, SLC2A6, SLC30A1, SLC30A10, SLC31A1, SLC35B3, SLC35E3, SLC35F2, SLC35G1, SLC36A1, SLC36A4, SLC39A1, SLC39A3, SLC39A6, SLC45A4, SLC46A1, SLC47A1, SLC4A10, SLC52A1, SLC6A1, SLC6A7, SLC6A8, SLC75A1, SLC7A1, SLC7A5, SLC7A6OS, SLC7A9, SLC8B1, SLCO3A1, SLCO4A1, SLCO5A1, SLFN5, SLIRP, SLK, SLX4IP, SMAGP, SMARCA4, SMARCD3, SMCHD1, SMDT1, SMIM20, SMIM26, SMIM29, SMIM30, SMIM7, SMIM8, SMO, SMOC2, SMOX, SMS, SNAI1, SNAPIN, SNRNP200, SNRNP48, SNRPC, SNX10, SNX17, SNX2, SNX24, SNX29, SNX3, SNX5, SNX7, SOCS1, SOCS3, SOD1, SOD2, SORCS3, SORD, SOS2, SOWAHD, SOX5, SP110, SPAG7, SPAG9, SPATA13, SPATA22, SPATA2L, SPATA7, SPATC1, SPATS2L, SPCS1, SPCS2, SPEF2, SPHK1, SPINK2, SPINT2, SPIRE1, SPOCK2, SPON2, SPOUT1, SPP1, SPTBN4, SRD5A1, SRD5A3, SREBF1, SREK1IP1, SRGAP1, SRRM2, SS18L1, SSBP2, SSBP4, SSPN, SSR2, SSR3, ST13, ST6GALNAC4, STAC3, STAMBP, STARD3NL, STAT1, STAT2, STAT4, STEAP4, STK10, STK17A, STK17B, STK24, STMND1, STOML2, STOX1, STT3A, STX11, STXBP6, SUCLG1, SUCNR1, SULF1, SUMF1, SUMO2, SUSD3, SUSD4, SV2A, SVBP, SVIP, SWI5, SYAP1, SYCE3, SYN1, SYNGR1, SYNJ2, SYNM, SYNPO, SYPL1, SYTL3, TAC1, TACO1, TADA2A, TADA3, TAF12, TAF1A, TAF4B, TAPBPL, TARBP1, TBC1D8B, TBCA, TBCB, TBX21, TCEA3, TCEAL5, TCEANC, TCEANC2, TCF7L2, TCL1A, TCN2, TDRD6, TEAD1, TECR, TENT4A, TENT5B, TENT5C, TEP1, TESC, TET2, TET3, TEX261, TEX264, TEX30, TFG, TFPI2, TFRC, TGFB2, TGFBR2, TGM2, THAP1, THAP10, THAP2, THAP3, THBD, THBS1, THEMIS2, THSD1, THSD7A, TICAM1, TIE1, TIGIT, TIMCC, TIMM10B, TIMM13, TIMM22, TIMM8B, TIMM9, TIMMDC1, TIMP1, TINAGL1, TIPARP, TIPE1, TIPE2, TKT, TLCD2, TLK2, TLNRD1, TLR1, TLR2, TLR9, TM2D2, TM7SF2, TM7SF3, TM9SF1, TMBIM1, TMBIM4, TMBIM6, TMC6, TMCO1, TMED2, TMED9, TMEM101, TMEM11, TMEM120A, TMEM121B, TMEM126A, TMEM127, TMEM128, TMEM129, TMEM131, TMEM132E, TMEM140, TMEM141, TMEM144, TMEM14A, TMEM14C, TMEM150A, TMEM154, TMEM170B, TMEM18, TMEM185A, TMEM186, TMEM187, TMEM203, TMEM209, TMEM216, TMEM218, TMEM219, TMEM220, TMEM229B, TMEM230, TMEM237, TMEM242, TMEM243, TMEM254, TMEM255B, TMEM256, TMEM258, TMEM259, TMEM273, TMEM33, TMEM35B, TMEM37, TMEM39B, TMEM45A, TMEM50B, TMEM59, TMEM65, TMEM69, TMEM71, TMEM79, TMEM88, TMEM91, TMEM97, TMEM9B, TMUB2, TMX1, TNF, TNFAIP2, TNFAIP3, TNFAIP6, TNFRSF10B, TNFRSF11A, TNFRSF13B, TNFRSF17, TNFRSF18, TNFRSF1A, TNFRSF25, TNFRSF4, TNFSF10, TNFSF9, TNIP3, TNK2, TNNI2, TNNT2, TNNT3, TOMM20, TOMM6, TOMM7, TOR1A, TP53BP2, TP53INP2, TPCN1, TPCN2, TPGS1, TPK1, TPPP, TPT1, TRA2A, TRAF1, TRAM1, TRAPPC10, TRAPPC6A, TRAPPC9, TREM1, TRIB1, TRIB3, TRIL, TRIM14, TRIM25, TRIM28, TRIM32, TRIM7, TRMT112, TRMT2B, TRPM2, TRPM6, TRPS1, TRPT1, TSACC, TSC22D2, TSLP, TSPAN2, TSPAN3, TSPAN33, TSPAN4, TTC19, TTC21A, TTC33, TTC7A, TTF2, TTLL10, TTLL12, TTN, TUBB6, TUSC1, TXNDC12, TXNDC15, TXNDC9, TXNRD1, TXNRD3, TYMS, TYW3, TZMP1, UBALD2, UBD, UBE2L6, UBE2Q1, UBE3C, UBE3D, UBLCP1, UBQLNL, UBXN8, UFC1, UFM1, UGP2, ULK1, ULK2, UNC119, UNC13D, UNC50, UNC80, UPP1, UPRT, UQCRH, URI1, URM1, USP18, USP7, UTP11, UTRN, VAMP3, VAMP8, VAV3, VCAM1, VCAN, VCF1, VCF2, VDAC3, VDR, VEGFA, VKORC1, VMA12, VMA21, VMA22, VMP1, VPREB3, VPS25, VPS9D1, VRK3, VSIG10, VSIG4, VTI1B, WDR13, WDR45B, WDR62, WHAMM, WNK1, WNT1, WNT5A, WNT9A, WWC2, XAF1, XRCC3, XRCC5, XYLT2, YAE1, YAF2, YARS2, YBX1, YBX3, YEATS4, YES1, YIPF4, YPEL4, YPEL5, YTHDF1, YWHAB, YWHAQ, ZAR1L, ZBED3, ZBTB10, ZBTB18, ZBTB25, ZBTB3, ZBTB32, ZBTB43, ZBTB7A, ZBTB8A, ZC2HC1A, ZC3H12A, ZC3H12C, ZC3HAV1L, ZCCHC9, ZCRB1, ZDHHC14, ZFHX2, ZFP36, ZFP69, ZFP82, ZFPM1, ZG16, ZGLP1, ZKSCAN4, ZMIZ2, ZMPSTE24, ZNF135, ZNF175, ZNF180, ZNF212, ZNF22, ZNF232, ZNF233, ZNF254, ZNF260, ZNF267, ZNF322, ZNF331, ZNF382, ZNF415, ZNF416, ZNF420, ZNF490, ZNF500, ZNF511, ZNF524, ZNF544, ZNF554, ZNF565, ZNF573, ZNF581, ZNF596, ZNF616, ZNF625, ZNF641, ZNF669, ZNF683, ZNF696, ZNF703, ZNF704, ZNF71, ZNF74, ZNF747, ZNF766, ZNF787, ZNF790, ZNF84, ZNF879, ZNF91, ZNFX1, ZNHIT1, ZP3, ZSCAN12, ZSCAN16, ZSCAN21, ZSWIM7, ZUP1

Column: JLB-112-969-s005.xlsx-Supplemental_Table_3B-CLUSTER_1
Caption: up‐regulated DEGs in nonmyeloid clusters 7 and 9 compared with the other clusters. Table **S3**  Supplementary Table S3  Click here for additional data file
Genes (565): ABR, ACSL4, ADA, ADAM9, ADAMTSL4, ADGRE5, ADGRG1, ADIPOR1, ADM, ADRB1, AGTRAP, AHNAK, AIF1, AIM2, AKAP17A, AKAP8L, AKNA, ALDH2, ALDOA, ANKRD13D, ANKRD22, ANXA2, ANXA4, ANXA5, AP1S2, AP2S1, APBB1IP, APOBEC3A, APOBEC3B, APOC1, APOC4, APOE, APOL2, APOL6, ARHGAP20, ARHGAP21, ARHGAP22, ARHGAP29, ARHGAP30, ARHGAP45, ARHGDIB, ARHGEF1, ARID5B, ARL4C, ARRB1, ARRB2, ASTN2, ATF3, ATF5, ATP1B3, AXL, AZU1, B2M, BACH1, BAG3, BANP, BATF3, BCL6, BHLHE40, BID, BIN1, BIRC3, BRD7, BST2, C1QA, C1QB, C1QC, C1QTNF3, C2, C2CD4B, C3AR1, CALHM6, CALM2, CAMK2D, CAPG, CAPZB, CAST, CAT, CBL, CCDC88B, CCL3, CCL3L1, CCL4L1, CCL5, CD14, CD163, CD300LG, CD4, CD40, CD44, CD46, CD52, CD69, CD86, CDK2AP2, CDKN1A, CDKN1C, CEBPD, CERK, CFD, CFP, CGAS, CH25H, CHD9, CHST11, CIB1, CIMAP1B, CITED2, CITED4, CKB, CLEC2B, CLEC4A, CLEC7A, CLINT1, CMPK2, CNTRL, COMT, COTL1, COX17, CPVL, CRIP1, CSF1, CSNK1G2, CST3, CTBP2, CTSB, CTSC, CUL1, CX3CR1, CXCL11, CXCL8, CYFIP1, DAB2, DDIT3, DDT, DDX60, DDX60L, DEPTOR, DHX58, DIAPH2, DRC8, DRC9, DST, DTX3L, DUSP5, DYNLT1, EGR1, EHBP1L1, EHD1, EIF2AK2, ELMO1, EMP3, EPSTI1, ERCC1, EREG, ERO1B, ETNK1, ETV6, EVA1B, EZR, F13A1, FABP5, FAM89A, FCGR1A, FCGR2A, FCGR2B, FCHO2, FCHSD2, FCN1, FGD3, FGR, FKBP11, FKBP5, FLNA, FMNL1, FMNL2, FN1, FOLR2, FUOM, G0S2, GABARAPL2, GAS6, GDI2, GIMAP4, GIMAP5, GIMAP6, GLIPR1, GLIPR2, GLUL, GNB2, GNG10, GNS, GPAA1, GPR183, GPR84, GPX1, GRK2, GYPC, HAMP, HCK, HCST, HERC1, HERC5, HES1, HES4, HES6, HEXIM1, HLA-A, HLA-DMB, HLA-DPB1, HLA-DRA, HLA-E, HMGN2, HRH2, HSPA1A, HSPB1, ICAM3, ID1, IDH2, IER3, IER5L, IFI27, IFI44, IFI44L, IFI6, IFIT1, IFIT2, IFIT3, IFNAR2, IKZF1, IL15RA, IL1RN, INPP4A, INSIG1, IPCEF1, IQGAP1, IRF7, ISG15, ITGA4, ITGAL, ITGAM, ITGAX, ITGB2, ITGB5, ITM2C, ITSN2, IVNS1ABP, JARID2, JOSD1, JUNB, KDM6B, KDM7A, KLF13, KLF3, KLF6, KRAS, LAIR1, LAMTOR4, LAP3, LAT2, LBR, LENG1, LFNG, LGALS3, LGALS3BP, LIPA, LPL, LRRC25, LRRFIP1, LSP1, LST1, LTA4H, LTC4S, LY75, LYVE1, LYZ, MAF, MAF1, MAN1C1, MAN2B1, MAP3K1, MAP3K11, MAP4K4, MBD2, MCF2L, MECP2, MEF2A, MEPCE, MERTK, MFSD1, MIA2, MIDN, MPP1, MPZL1, MRC1, MS4A4A, MS4A6A, MSR1, MT1M, MT1X, MT2A, MTSS1, MVB12A, MX1, MX2, MYC, MYCBP2, MYO1F, MYO1G, NCF1, NEDD9, NFIL3, NIN, NINJ1, NINJ2, NIPBL, NMI, NUMA1, OAS2, OASL, OAZ1, OGT, OLR1, OSM, OTUD1, P2RY6, PADI2, PANX1, PARP14, PARP9, PAXBP1, PCBD1, PCF11, PCM1, PCOLCE2, PDE4B, PDPN, PECAM1, PER1, PFN1, PHF14, PHF3, PICALM, PILRA, PIM3, PKDCC, PLA2G15, PLAAT3, PLAAT4, PLAC8, PLAUR, PLBD1, PLCB2, PLD4, PLEC, PLEK, PLEKHH2, PLSCR1, PLXDC2, PLXNB2, PMEPA1, PMP22, PNMA1, POPDC3, PPDPF, PPP1CB, PPP1R10, PPP6R1, PRDM1, PRDX1, PRDX5, PRDX6, PREX1, PSAP, PTAFR, PTGDR2, PTGER4, PTGS1, PTGS2, PTPN1, PTPN18, PTPN6, PTTG1IP, PTX3, PURB, PYCARD, RAB10, RAB20, RABGAP1L, RAC2, RAMP1, RAP1B, RAPGEF2, RARRES2, RASL10A, RASSF4, RASSF5, RBM17, RELT, RETN, RGS1, RGS16, RGS2, RHEX, RIGI, RIN2, RIPOR2, RNASET2, RND3, RNF145, RNF149, RNF213, RNMT, RRAS, RSRP1, RTCB, RUNX1, S100A10, S100A4, S100A6, S100A8, S100A9, S100P, SAMD4A, SAMD9L, SAT1, SCIMP, SCIN, SCML4, SCPEP1, SDCCAG8, SEC14L1, SECISBP2, SECTM1, SELENOP, SELENOW, SELPLG, SEMA4D, SERPINB1, SERPINF1, SERPING1, SERTAD1, SGK1, SH2B2, SH3BGRL, SH3BP2, SH3BP5, SHISA5, SHTN1, SIGLEC1, SIGLEC11, SIGLEC6, SIK1, SLC11A1, SLC25A4, SLC2A3, SLC2A5, SLC38A2, SLC49A4, SLC4A7, SLC67A1, SLC9A9, SNX1, SOD2, SORL1, SOX4, SPAG9, SPARCL1, SPEN, SPI1, SPN, SPNS2, SPNS3, SPP1, SQLE, SRGN, SRRM2, SSBP2, SSBP4, ST3GAL6, STAB1, STAG2, STAT1, STIP1, STK10, SUN2, SYK, TAGLN2, TAL1, TAOK3, TAP1, TBC1D12, TBC1D2B, TCF4, TCF7L2, TCIRG1, TECR, TENT5A, TEX14, TFEC, TGFB1, TGFBR2, TGIF1, THAP9, TIMD4, TIMP1, TIPE3, TKT, TLCD2, TLE4, TLN1, TLR2, TMED3, TMEM107, TMEM243, TMEM51, TMIGD3, TNFAIP2, TNFAIP3, TNFRSF1B, TNFSF13, TNFSF13B, TNRC18, TOB1, TOMM6, TRIB1, TRIM14, TRIM5, TRIM8, TRPS1, TSPYL2, TUBB4B, TULP4, UBE2B, UBE2S, UNC93B1, UPK3A, USP18, USP3, USP36, UVRAG, VAMP5, VASP, VAV3, VCAN, VEGFB, VIM, VMO1, VMP1, VPS13C, VPS36, VSIG4, WAS, WBP2, WTAP, YIF1B, YPEL3, ZBTB7A, ZC3H4, ZFHX3, ZFYVE16, ZNF236, ZNF638, ZNF703, ZYX
